Source: Rummagene, which extracts columns of genes from supplementary tables. Genes are given as human symbols even where the study used another organism, and not in the table's order.

Genes (20): EGR1 DES GUCA2B MS4A1 CCN2 ADAMTS1 FDCSP BMP5 CXCL13 SLC9A3 CR2 SLC38A4 MGP ACTG2 AQP8 OGN HAVCR1 CCN1 SFRP2 FOS
Column: goz038.nxml--Gene_symbol
Caption: interest (Table 1). The top 10 up-regulated/down-regulated genes in UC patients are listed in **Table 2**  Top 10 up-regulated/down-regulated genes in UC patientsUp-regulated genesEGR1FOSADAMTS1OGNMGPCYR61SFRP2CTGFDESACTG2Down-regulated genesAQP8FDCSPCR2SLC38A4SLC9A3HAVCR1BMP5MS4A1GUCA2BCXCL13

Paper: PMC7103419
